Source: Rummagene, which extracts columns of genes from supplementary tables. Genes are given as human symbols even where the study used another organism, and not in the table's order.

Genes (5): TLR1 TLR3 TLR4 TLR5 TLR7
Column: fimmu-15-1378111.nxml-Table_1-TLR

Genes (10): TLR1 TLR10 TLR2 TLR3 TLR4 TLR5 TLR6 TLR7 TLR8 TLR9
Column: fimmu-15-1378111.nxml-Table_1-Member

Paper: PMC11524855
